Paper: PMC4817229
Source: Rummagene, which extracts columns of genes from supplementary tables. Genes are given as human symbols even where the study used another organism, and not in the table's order.

Column: NIHMS67207-supplement-Source_Data_Set_4.xlsx-Medaka-singl-Gene_Name_1
Caption: Liv, liver, Kid, kidney; Bo, bone; Int, intestine; Ov, ovary; Te, testis; Emb, embryo. **Source Dataset 4**
Genes (242): TBX2 SPRED2 MYO18A NUCKS1 SIX2 BAIAP2L2 GRB2 KLF5 MAPKAPK2 FNDC4 GRIN3B CRTC1 TFE3 METRNL DGKZ APOA1 GCDH GNAO1 IGFBP6 DENND3 TLCD4 NELL2 SAMSN1 PAPLN ATXN7L2 SLC16A5 SEMA3F TLX3 PHF12 EWSR1 PPM1D ST6GAL2 DKK1 HCN3 FAM117B SIK2 HTR1F BGN DUSP23 CNOT4 TMEM236 SORBS2 BMPR2 TMEM235 CAPN1 DLL1 FNDC3B RANGAP1 GRAMD1B GALC PCDH15 GREM2 TMEM41A ABI3 PCP4 ADAM23 HTR7 NKD2 TMEM125 GJA8 OXCT2 COBLL1 ASAH1 RTKN LBX1 ANKIB1 TMEM179B RGS13 C1QTNF6 CACNG5 DRD2 DYNLL2 GRIA1 TP53I11 PANK1 PRKCB NCK1 CLN6 SOCS6 GCGR PRP4K EPB41L3 KCNS3 JPH1 PLA2G4A REEP3 TIPE2 RANBP3 CSNK2A1 ARHGAP39 KANSL1 NAPG STK25 RPRM FAM163A LCTL TAGAP NRN1L KCNB2 CLDN10 GABPB2 NAB1 CRAT HSBP1 NRN1 RXFP2 MICAL2 NHSL1 GJA5 ARL6IP5 LMX1B ODF2 MSL1 WDR20 EIF2S1 TDRD6 MIMS1 NEFM OTULIN SAP130 ANKEF1 MCHR1 CDKN1C UBAP1L TSPAN18 SLC34A1 CUEDC1 MIER3 EIF4G3 TJP2 RNF180 EEIG1 ABTB2 ACBD3 WNT7A ACTN2 MN1 EIF4B SENP6 ZDHHC5 SP8 ACKR3 CALM1 SMARCD3 RGS14 HTRA1 ARHGAP23 MUSTN1 NRBF2 CDC14A OPRD1 HMBS GALNT18 CRLF1 LIPC VAPA LACTBL1 GBE1 ADRA2B SAMD1 NUDT4 ANKMY2 CRELD1 BMPR1A RASA1 ATP6V1C1 RND3 NAPB ARHGEF12 PHKG1 QRFPR NRBP2 NALF1 MEGF9 RC3H1 NTNG1 MAPK8IP1 KIAA1217 ZCCHC13 UBASH3B PDE4C SLC48A1 ADIPOR1 ING5 MTDH TNNT2 MAP2K2 ADAMTS8 CACNG7 TMPRSS4 MIER1 FGD4 NAV2 BTBD2 ABCD3 WFIKKN2 ARHGAP22 CACNG4 PACS1 SIX6 EEF1A2 MAPT GRIN2D RAPH1 OAF ECM1 LRP1B FOXN2 FSTL1 AMBRA1 NDUFAB1 LMOD2 KCNJ2 SPRYD7 CREM CREB3L3 FGF18 TEX264 SGMS2 PROKR1 PAPSS2 FAAH2 PLEKHA1 ZNF740 MBOAT2 IVNS1ABP C1GALT1 RAPGEF1 SLC24A4 PDZD4 LMOD1 KCNA3 PIP5K1A CPNE4 KIAA1671 FERMT3 METTL21C CCDC80 OCM2 CHORDC1 ACVR1B STXBP5

Column: NIHMS67207-supplement-Supplementary_Table_8.xlsx-Sheet1-Unnamed_5
Caption: on Hsa6 and some are adjacent to orthologs of teleost MHC class I genes (**Supplementary Tab. 8**)
Genes (8): PPT1 TNR PRRC2C BRDT RXRG COL11A1 PBX1 NOTCH2

Column: NIHMS67207-supplement-Supplementary_Table_8.xlsx-Sheet1-Unnamed_8
Caption: on Hsa6 and some are adjacent to orthologs of teleost MHC class I genes (**Supplementary Tab. 8**)
Genes (9): TNC PRRC2B RXRA COL5A1 C5 PBX3 BRD3 NOTCH1 PSMB7
